Gene lists read by software from the paper's tables and supplementary files (Rummagene). Names were converted to human gene symbols, whatever the organism studied; row order is not kept.

Genes (263): IGSF9, TSTD1, PKLR, ARHGEF11, SWT1, COPA, DENND4B, SNX27, METTL25B, CELF3, SV2A, CEP350, RGS13, SETDB1, DPM3, LTAP1, HSD17B7, EFNA4, TPR, FLG2, IQGAP3, HDGF, C1orf56, DAP3, DDX59, UFC1, PRG4, GPATCH4, NOS1AP, RC3H1, SCNM1, LAMC1, NME7, CERS2, SPRR2B, USF1, ANXA9, INTS3, NBPF15, HORMAD1, NUDT17, PEX19, JTB, ALDH9A1, POLR3C, ZNF648, RNASEL, ZNF281, MRPL9, POU2F1, TOR1AIP2, TCHH, RPS27, YY1AP1, ASH1L, POGZ, FDPS, RFX5, PIP5K1A, PYGO2, ETV3L, ENTREP3, PIGC, SLC19A2, NBPF12, PRRC2C, LMX1A, ATP1B1, DCST2, CHTOP, EFNA3, PSMD4, TARS2, HSPA6, NDUFS2, ILF2, GORAB, GPHRA, KPLCE, ENSA, UBQLN4, ARNT, GLRX2, CDC42SE1, ISG20L2, CD160, RAB25, PRCC, DEDD, PRR9, PRKAB2, SERPINC1, UBE2Q1, GJA8, PPOX, PIAS3, OR6K3, TMCO1, NUF2, TOMM40L, FIRRM, PGLYRP3, CDC73, HAX1, HRNR, PEA15, MRPS21, EDEM3, ZBTB7B, MSTO1, LCE6A, CRTC2, MCL1, ZNF687, SFT2D2, RO60, ANP32E, TIPRL, TOR1AIP1, TADA1, VPS72, RNF2, VHLL, LHX4, UCHL5, CREG1, MRPL24, FAM20B, OTUD7B, CREB3L4, SLC25A44, ARPC5, NEK7, LCE2D, LYSMD1, ADCY10, ZBTB37, KRTCAP2, LCE1A, GATAD2B, KIAA1614, PDZK1, DARS2, ETV3, CCT3, FLAD1, THEM4, C1orf21, ZBTB41, USP21, RIT1, B4GALT3, VAMP4, TMEM79, CENPL, MEF2D, F11R, PRPF3, KPRP, SCYL3, CHD1L, SPRR4, S100A6, GBA1, TAGLN2, BLZF1, SOAT1, METTL18, CKS1B, RPTN, KLHL20, DUSP23, OR6N2, KIAA0040, PBX1, RPRD2, NPHS2, PMVK, LAMTOR2, MPC2, RBM8A, LCE3E, SCAMP3, MGST3, RGS21, UAP1, IGSF8, TPM3, GON4L, SLC39A1, LCE5A, APH1A, GOLPH3L, PDC, MTX1, SEMA4A, CLK2, VANGL2, SDHC, PMF1, CAMSAP2, GPHRB, ADAR, DUSP12, MRPS14, CACYBP, ABL2, UCK2, ACBD6, TDRKH, UHMK1, IVNS1ABP, S100A11, S100A13, PFDN2, ATF6, PI4KB, NCSTN, STX6, GPR161, DCAF8, S100A1, PSMB4, VPS45, RNF115, NIT1, MPZL1, HCN3, BOLA1, SF3B4, LMNA, DHX9, TUFT1, KIF14, CRCT1, PRDX6, IER5, SNAPIN, PGLYRP4, PAQR6, UBAP2L, CIART, SLC50A1, LCE3D, TOR3A, SSR2, PEX11B, SMG5, PIGM, RUSC1, KCNJ9, DCAF6, KIFAP3, H2BC18, FLG, GABPB2, ASPM, KLHDC9, EFNA1, C1orf226, POGK, NBPF20, SMG7
Column: 41467_2020_18372_MOESM5_ESM.xlsx-sigGenes_positions_LUSC-Gene
Caption: 1h, i. A similar relationship was observed for additional 316 genes for LUAD and **2**  Supplementary Data 2

Genes (292): METTL18, ACBD6, RXRG, ZBTB7B, RAB25, RASAL2, C1orf21, RPTN, ANP32E, IGSF9, OR10J1, BLZF1, TSACC, SDHC, IL6R, RC3H1, LHX4, PMF1-BGLAP, PMVK, GABPB2, MRPS14, PIGC, SFT2D2, C1orf53, HSD17B7, SPTA1, PRDX6, PEA15, APH1A, MROH9, SEC16B, ANGPTL1, SMG7, ATF6, ZBTB41, PI4KB, PIAS3, LENEP, EFNA3, TOMM40L, FCRL5, GOLPH3L, SCNM1, SNX27, SLC25A44, DARS2, TNFSF18, B4GALT3, FAM20B, NES, BCAN, RPS27, KLHL20, NBPF14, BGLAP, CHD1L, CD160, ISG20L2, CCT3, HCN3, SEC22B, PFDN2, SSR2, ARPC5, POGZ, VPS72, RUSC1, BRINP3, TUFT1, KIF21B, ANKRD35, TRMT1L, PMF1, MSTO1, TARS2, DENND1B, APOA2, SETDB1, RGS16, PDE4DIP, EDEM3, HORMAD1, ZNF281, ALDH9A1, TPR, VSIG8, OTUD7B, GPR52, PEX19, LAMTOR2, ARHGEF11, IGSF8, CRB1, PDC, PSMB4, NHLH1, S100A1, NOS1AP, ASH1L, UAP1, TOR1AIP2, POGK, ENSA, MRPL24, C1orf226, USF1, RBM8A, ABL2, RAB13, DCAF8, NUF2, COLGALT2, UBAP2L, ACP6, YY1AP1, GPR161, KRTCAP2, SLC39A1, SYT11, SWT1, PSMD4, SCYL3, PPOX, RO60, MPZL1, CIART, PTGS2, METTL25B, FDPS, CAMSAP2, CHTOP, POU5F1B, C2CD4D, MCL1, LYSMD1, POLR3C, SF3B4, PIGM, DHX9, PKLR, MGST3, CEP350, CELF3, MRPS21, DENND4B, CD1C, TSEN15, SLC19A2, DDX59, RABGAP1L, SELP, TNR, KIAA0040, DPM3, PRCC, INTS3, PRPF3, FLAD1, PRR9, KCNJ9, TEDDM1, RPRD2, SOAT1, EFNA1, TDRKH, TNN, SLC50A1, NUP210L, CACYBP, CREB3L4, ZNF687, RNF2, LTAP1, FAM78B, THBS3, TSTD1, KCNN3, TMOD4, MPC2, RIT1, JTB, SH2D1B, GON4L, C1orf56, NMNAT2, TOR1AIP1, ADAR, UBE2Q1, FCER1A, PDZK1, KIAA1614, CDC42SE1, MRPL9, MPZ, STX6, CTSK, GPATCH4, FMO3, NDUFS2, TADA1, PAPPA2, TMCO1, H2AC20, USP21, GATAD2B, SHC1, PAQR6, DUSP12, ZBTB37, BOLA1, DNM3, SEMA6C, RNF115, APOBEC4, GLRX2, XPR1, MLLT11, F11R, MEX3A, ARHGEF2, PIP5K1A, THEM4, CERS2, PBXIP1, DAP3, FIRRM, LHX9, NIT1, CDC73, PRRC2C, NEK7, ILF2, UFC1, MEF2D, ANKRD34A, CRTC2, MTX1, BCL9, TRIM46, BNIPL, COPA, ATP8B2, IVNS1ABP, SUCO, LIX1L, NBPF12, GBA1, PYGO2, CHRNB2, PEX11B, ARNT, VAMP4, GPHRB, ETV3, VPS45, RALGPS2, IER5, GPHRA, TPM3, NIBAN1, CA14, HAX1, EFNA4, B3GALT2, HDGF, UBQLN4, UCHL5, QSOX1, LAMC1, GORAB, DEDD, SMG5, CLK2, H2BC21, RGS4, UHMK1, TIPE2, NCSTN, SLC27A3, AXDND1, PRKAB2, KIFAP3, PLA2G4A, TIPRL, DUSP23, DCAF6, POU2F1, SCAMP3, SNAPIN, MYOC, TOR3A, KCNT2
Column: 41467_2020_18372_MOESM4_ESM.xlsx-sigGenes_positions_LUAD-Gene
Caption: The correlation between genomic gain and mRNA levels was confirmed in these cohorts (Fig. **1**)  Supplementary Data 1

Paper: PMC7484793
